Paper: PMC4338802
Source: Rummagene, which extracts columns of genes from supplementary tables. Genes are given as human symbols even where the study used another organism, and not in the table's order.

Column: gim201480x8.doc-0-Gene
Caption: Click here for additional data file
Genes (7): AARS2, CLCN7, COL1A2, GAA, GFM2, LPIN1, LRPPRC

Column: gim201480x6.doc-0-Gene
Caption: Click here for additional data file
Genes (187): AARS2, ABCB11, ABCB4, ACACA, ACACB, ACAD9, ACADL, ACADM, ACADS, ACADVL, AGL, ALDOB, ALG12, ALG2, ALG3, ALG6, ALG8, ALG9, APTX, ARG1, ASL, ASS1, ATP5F1E, ATP5PO, ATP6V0A2, ATP8B1, ATPAF1, ATPAF2, AUH, B4GALT1, BCS1L, BTD, CARS2, CMYA5, COG1, COG7, COG8, COQ2, COQ8A, COQ9, COX10, COX15, COX6B1, CPS1, CPT1A, CPT1B, CPT2, DARS2, DBT, DGUOK, DLAT, DLD, DOLK, DPAGT1, DPM1, DPM3, ETFA, ETFB, ETFDH, ETHE1, FAH, FASTKD2, FH, G6PC1, GAA, GAMT, GATM, GBE1, GCDH, GFM1, GFM2, GNE, GYS1, GYS2, HADHA, HADHB, HLCS, ISCU, IVD, JAG1, LARS2, LDHA, LMBRD1, LPIN1, LRPPRC, MCCC1, MCCC2, MEN1, MGAT2, MMAA, MMAB, MMACHC, MMADHC, MMUT, MOCS1, MOCS2, MOGS, MPDU1, MPI, MPV17, MRPL33, MRPL45, MRPS11, MRPS16, MTRR, NAGS, NDUFA1, NDUFA7, NDUFAF1, NDUFAF2, NDUFAF4, NDUFS2, NDUFS3, NDUFS4, NDUFS5, NDUFS6, NDUFS7, NDUFS8, NDUFV1, NDUFV2, NUBPL, OPA1, OPA3, OTC, PAH, PC, PCCA, PCCB, PDHA1, PDHB, PDHX, PDSS1, PDSS2, PFKM, PGAM2, PGM1, PHKA1, PHKA2, PHKB, PHKG2, PMM2, POLG, POLG2, PUS1, PYGL, PYGM, RARS2, RET, RFT1, RRM2B, SCO1, SCO2, SDHAF1, SDHAF2, SDHB, SDHC, SDHD, SLC22A5, SLC25A13, SLC25A15, SLC25A19, SLC25A20, SLC25A3, SLC25A4, SLC35A1, SLC35C1, SLC37A4, SRD5A3, SUCLA2, SUCLG1, SUCLG2, SUOX, SURF1, TCN2, TIMM8A, TK2, TMEM127, TMEM70, TOMM20, TRMU, TSFM, TUFM, TUSC3, TYMP, UQCRB, UQCRQ, YARS2

Column: gim201480a.pdf-5-MPV17
Genes (9): ARG1, CPS1, LPIN1, OTC, PHKA2, POLG2, SLC25A13, SLC25A20, TK2
